Paper: PMC11436733
Source: Rummagene, which extracts columns of genes from supplementary tables. Genes are given as human symbols even where the study used another organism, and not in the table's order.

Column: 41467_2024_52567_MOESM1_ESM.pdf-3-O6A
Genes (11): C5, C3, C2, PLAC8, SUPT20H, C7, C9, C12orf57, C4A, RLN2, C6
